Paper: PMC12698714
Source: Rummagene, which extracts columns of genes from supplementary tables. Genes are given as human symbols even where the study used another organism, and not in the table's order.

Column: 41598_2025_Article_27494.nxml-Table_2-Gene_symbol
Genes (5): EGR1, ETS1, IL6, NFKB1, TGM2
